Paper: PMC9862246
Source: Rummagene, which extracts columns of genes from supplementary tables. Genes are given as human symbols even where the study used another organism, and not in the table's order.

Column: 277_2023_5097_MOESM5_ESM.docx-0-Antibodies
Caption: panel of antibodies based on surface and intracellular markers was designed (see supplemental Table **1**)  Supplementary file5 (DOCX 13 KB)
Genes (18): TIGIT, CTLA4, CXCR3, IL9, FAS, EOMES, HAVCR2, TBX21, NFATC1, CD34, CD38, NFATC3, CCR6, CCR4, B3GAT1, CD4, CCR7, IL7R
